Paper: PMC3224649
Source: Rummagene, which extracts columns of genes from supplementary tables. Genes are given as human symbols even where the study used another organism, and not in the table's order.

Column: 1471-2105-11-43-S4.XLS-EGF-Unnamed_0
Caption: size of each solution appears in the corresponding supplementary table (see additional files 3, **4**)  Additional file 4Supplementary Table 2. The mammalian signaling pathways analyzed in this work  Click here for file
Genes (18): DAG1, EGF, EGFR, GRB2, JAK1, JUN, MAP2K1, MAP2K4, MAP2K7, MAP3K1, MAPK8, PLCG1, RAF1, SHC1, SRF, STAT1, STAT3, XYLT2

Column: 1471-2105-11-43-S4.XLS-Fc_epsilon_RI-Unnamed_0
Genes (26): A1BG, AKT1, BTK, DAG1, FCER1A, FCER1G, FYN, GRAP2, GRB2, IL13, IL3, IL4, IL5, INPP5D, LAT, LCP2, LYN, MAPK8, MS4A2, PDK1, PRRT2, RAF1, SYK, TEAD1, TNF, XYLT2

Column: 1471-2105-11-43-S4.XLS-Interferon-Unnamed_0
Genes (21): IFI35, IFIT1, IFIT3, IFITM1, IFNAR1, IFNAR2, IRF1, IRF9, JAK1, JAK2, MED14, MX1, OAS1, PIAS1, PSMB8, PTPN2, SOCS1, STAT1, STAT2, TAP1, TYK2

Column: 1471-2105-11-43-S4.XLS-leukocyte-Unnamed_0
Genes (45): AFDN, CD44, CD99, CDH5, CRK, CTNNB1, CTNND1, CXCR4, CYBA, DAG1, ETV5, F11R, ICAM1, ICAM3, ITGA4, ITGAL, ITGAM, ITGB1, ITGB2, JAM2, JAM3, KRIT1, MAP2K2, MAP3K4, MAPK8, MMP9, MYL6, NCF1, NCF2, NCF4, PECAM1, PRRT2, PTK2, PTK2B, PXN, RASSF5, SELPLG, SPN, TEC, THY1, TIMP1, VASP, VCAM1, VCL, WAS

Column: 1471-2105-11-43-S4.XLS-lps_il1-Unnamed_0
Genes (53): ABCA1, ABCB11, ABCB9, ABCC3, ABCC4, ABCG1, ABCG5, ABCG8, ACOX1, ALAS1, APOC2, APOE, CAT, CD14, CETP, CYP2B6, CYP2C19, CYP2C8, CYP2C9, CYP3A4, CYP3A5, CYP3A7, CYP4A22, CYP7A1, ECSIT, FABP6, HMGCS1, IL1B, IRAK1, IRF6, JUN, LBP, LY96, MAP3K1, MGMT, MYD88, NR0B2, NR1H4, NR1I2, PAPSS2, PLTP, PPARA, SCARB1, SLC10A1, SLC27A1, SLC35A2, SLCO1B1, SOD3, SREBF1, TLR4, TRAF2, TRAF6, XPO1

Column: 1471-2105-11-43-S4.XLS-ER-Unnamed_0
Genes (10): ATF4, ATF6, DNAJC3, EIF2A, EIF2AK3, ERN1, MAP3K5, MAPK8, TAOK3, TRAF2

Column: 1471-2105-11-43-S4.XLS-HepaticF-Unnamed_0
Genes (62): A2M, ACTA2, AGT, AGTR1, BAX, BCL2, CCL2, CCL21, CCL5, CCN2, CCR5, CCR7, CD14, CD40, CD40LG, COL1A1, COL1A2, COL3A1, CSF1, CYP2E1, ECE1, EDNRB, EGF, EGFR, FGF1, FGF2, FGFR1, FGFR2, FN1, HGF, ICAM1, IFNAR1, IFNAR2, IGF1R, IGFBP3, IGFBP4, IGFBP5, IL10, IL4, IL6, IL6R, IRF6, KDR, LBP, LEPR, LY96, MMP1, MMP13, MMP2, MMP9, PDGFB, ROS1, SMAD2, SMAD3, SMAD4, SMAD7, STAT1, TIMP1, TIMP2, TLR4, VCAM1, VEGFA

Column: 1471-2105-11-43-S4.XLS-Hypoxia-Unnamed_0
Genes (19): AKT1, ARNT, ATM, COPS5, CREB1, EP300, EPO, HIF1AN, LDHA, MDM2, NOS3, NQO1, P4HB, PTEN, SLC2A4, SUMO1, UBA7, VEGFA, VHL

Column: 1471-2105-11-43-S4.XLS-InsulinR-Unnamed_0
Genes (34): AKT1, ATP8A2, BAD, CRK, FOXO1, FOXO3, FOXO4, GAB1, GRB10, GRB2, GYS1, IARS1, INPP5D, IRS1, MAPK8, NCK1, PDE3B, PDK1, PTEN, PTPN1, PTPN11, PTPRF, RAF1, RAPGEF1, RHOQ, SGK1, SHC1, SLC2A4, SOCS3, STXBP4, TSC1, TSC2, VAMP2, XYLT2

Column: 1471-2105-11-43-S4.XLS-IL-10-Unnamed_0
Genes (23): AQP1, ARG2, BLVRA, CCR1, CCR5, CD14, HMOX1, IL10, IL1B, IL6, IRF6, JAK1, JUN, LBP, MAP2K4, MAPK8, SOCS3, SP1, STAT3, TAB1, TNF, TRAF6, TYK2

Column: 1471-2105-11-43-S4.XLS-Mitochondrial_dy-Unnamed_0
Genes (74): AIFM1, APH1A, ATP8A2, CAT, COXFA4, COXFA4L2, CYB5R3, DECR1, GPD2, GPX4, GPX7, GSR, HSD17B10, IRF6, MAOA, MAOB, MAP2K4, MAPK8, MT-CO1, MT-CO3, MT-CYB, MT-ND4, MT-ND4L, MT-ND5, NDUFA10, NDUFA11, NDUFA12, NDUFA13, NDUFA2, NDUFA3, NDUFA5, NDUFA6, NDUFA7, NDUFA8, NDUFAB1, NDUFAF1, NDUFB1, NDUFB10, NDUFB11, NDUFB2, NDUFB3, NDUFB4, NDUFB5, NDUFB6, NDUFB7, NDUFB8, NDUFB9, NDUFS1, NDUFS2, NDUFS3, NDUFS4, NDUFS5, NDUFS6, NDUFS7, NDUFS8, NDUFV1, NDUFV2, PARK7, PDHA1, PSENEN, ROS1, SDHA, SDHB, SDHC, SDHD, SLC25A5, TXNRD2, UCP2, UQCRB, UQCRC1, UQCRC2, UQCRFS1, UQCRH, WDTC1

Column: 1471-2105-11-43-S4.XLS-NRF2-Unnamed_0
Genes (46): AKR7A2, AKT1, AOX1, ATF4, BACH1, CAT, CBR1, CCT7, CLPP, CUL3, EIF2AK3, EPHX1, ERP29, FKBP5, FMO1, FOSL1, FTH1, FTL, GCLC, GCLM, GPX2, GSR, HACD3, HERPUD1, HMOX1, KEAP1, MAF, MAP2K5, MAP3K1, MAP3K5, MAPK7, PPIB, PRDX1, PRRT2, RAF1, SCARB1, SLC35A2, SOD1, SQSTM1, STIP1, TXN, TXNRD1, UBB, UBE2K, USP14, VCP

Column: 1471-2105-11-43-S4.XLS-pxr_rxr-Unnamed_0
Genes (40): ABCB11, ABCB9, ABCC3, AKT1, ALAS1, ALDH1A1, ALDH3A2, CES2, CES3, CPT1A, CYP1A2, CYP2A6, CYP2B6, CYP2C19, CYP2C8, CYP2C9, CYP3A5, CYP3A7, CYP7A1, FOXO1, FOXO3, G6PC1, GSTA1, GSTA2, GSTM1, GSTM2, HMGCS2, IGFBP1, IL6, INSR, IRF6, NR0B2, NR1I2, PAPSS2, PCK2, SCD, SLCO1B1, SULT2A1, UGT1A1, UGT1A9

Column: 1471-2105-11-43-S4.XLS-SAPK_JK-Unnamed_0
Genes (26): CRK, CRKL, DUSP8, FADD, GAB1, GADD45A, GRB2, HNRNPK, IRS1, JUN, LCK, MAP3K1, MAP3K13, MAP3K2, MAP3K20, MAP3K3, MAP3K4, MAP3K5, MAP4K1, MAPK8, NFATC3, SHC1, TAB1, TRADD, TRAF2, XYLT2

Column: 1471-2105-11-43-S4.XLS-Toll_like-Unnamed_0
Genes (26): CD14, ECSIT, EIF2AK2, IRAK1, JUN, LBP, LY96, MAP2K4, MAP3K1, MAPK8, MYD88, TAB1, TAB2, TIRAP, TLR1, TLR10, TLR2, TLR3, TLR4, TLR5, TLR6, TLR7, TLR8, TLR9, TOLLIP, TRAF6

Column: 1471-2105-11-43-S4.XLS-TR_RXR-Unnamed_0
Genes (55): ACACA, AKR1C1, AKR1C2, AKR1C3, AKT1, APOA5, ATP2A1, CAMK4, CD4, COL6A3, CYP7A1, DIO1, DIO2, DIO3, ENO1, EP300, F10, FASN, FGA, G6PC1, GH1, GPS2, HDAC3, HIF1A, HP, KLF9, LDLR, MDM2, MED1, MON1B, NCOA3, NCOR1, NCOR2, NRGN, NXPH2, PCK1, PDE3B, PFKP, RAB3B, RCAN2, SLC16A2, SLC16A3, SLC25A5, SLC2A1, SREBF1, SREBF2, STRBP, SYT2, TBL1XR1, THRSP, TRH, TSHB, UCP1, UCP2, UCP3

Column: 1471-2105-11-43-S4.XLS-vdr_rxr-2000-2008_Ingenuity_Systems_Inc_All_rights_reserved
Genes (54): BGLAP, CALB1, CAMP, CASR, CCL5, CD14, CDKN1A, CDKN1B, CEBPB, COL13A1, CSNK2A1, CST6, CXCL10, CYP24A1, CYP27B1, DEFB4A, EP300, FOXO1, GADD45A, GTF2B, HES1, HOXA10, HR, HSD17B2, IGFBP1, IGFBP3, IGFBP5, IGFBP6, IL2, IL33R, KLF4, KLK6, LRP5, MED1, NCOA1, NCOA2, NCOA3, NCOR1, NCOR2, PPARD, PRRT2, PSMC5, PTH, S100G, SEMA3B, SP1, SPP1, SULT2A1, TNFSF11, TRPV5, TRPV6, VDR, WT1, YY1

Column: 1471-2105-11-43-S4.XLS-acute-2000-2008_Ingenuity_Systems_Inc_All_rights_reserved
Genes (68): A2M, AGT, AHSG, AKT1, AMBP, APCS, APOH, C2, C3, C4A, C5, C9, CEBPB, CFB, CISH, CP, CRP, ECSIT, F2, F8, FGA, FGB, FGG, FN1, GRB2, HAMP, HNRNPK, HP, HPX, HRG, IL1B, IL1R1, IL1RAP, IL6, IL6R, IRAK1, ITIH2, ITIH3, ITIH4, JAK2, JUN, KLKB1, LBP, MAP3K1, MAP3K5, MBL2, MYD88, NOLC1, NR3C1, PDK1, PLG, PTPN11, RAF1, SERPINA1, SERPINA3, SERPIND1, SERPINE1, SERPING1, SHC1, SOD2, STAT3, TAB1, TF, TRADD, TRAF2, TRAF6, TTR, XYLT2
